Gene lists read by software from the paper's tables and supplementary files (Rummagene). Names were converted to human gene symbols, whatever the organism studied; row order is not kept.

Genes (8): AGA, ARSB, GALNS, GBA1, GUSB, IDS, IDUA, SGSH
Column: ijms-26-06448.nxml-Table_1-Enzyme_Deficiency

Paper: PMC12250307
